Paper: PMC12391885
Source: Rummagene, which extracts columns of genes from supplementary tables. Genes are given as human symbols even where the study used another organism, and not in the table's order.

Column: Table3.xlsx-Lun_VS_NC-Gene_Names
Genes (1068): SCAMP2, CHCHD3, RBM26, RPGR, SLC35F6, CNP, HNRNPUL2, TRA2B, ANKS1A, TMF1, IFNAR1, BRD3, PRRC2A, RTN4, ATP13A3, DENND4C, SYTL3, MIER1, RAB34, PARP10, VAPB, ARK2N, STARD10, TSC2, IRAG1, LEMD2, FNBP1L, CDAN1, HTATSF1, STARD3NL, SRSF7, PWP1, ITGA5, STXBP5, MED14, CAMK2G, SLAIN2, TPMT, SMARCA4, IL1RAP, TJP1, LEMD3, FILIP1L, VPS13C, SP140L, HDAC7, HSPB6, ATXN2L, DNAJC5, LPAR1, AFAP1, GREM2, TBC1D15, CAPZB, BCLAF1, CCNL1, CFL1, ALG3, CHMP2B, FAM171A1, PLEC, LYST, GIGYF2, MXRA8, SMTNL2, RCSD1, BRD4, TCF20, RBM5, SLC9A1, DYNC1H1, RBBP6, AP2M1, BAG4, SCN7A, SMTN, HSPA12B, G3BP1, RPS3, MTOR, BAG6, AMOTL2, SLTM, TP53BP2, EEF2, CARMIL1, YTHDC1, EVL, APOL1, MYH10, PXN, SYNRG, RALGAPB, ARHGAP31, PARVA, TEX2, VIM, MYO9B, EMSY, MPZL1, NCK1, PLEKHH2, BAZ1B, ATL1, RBM15, MACF1, LRWD1, DKC1, MAP4, ATL3, PRUNE2, PLEKHA2, ZMYM4, ADGRA2, ARHGEF11, DOCK11, MICALL2, RBM33, TJP2, PSMD2, FOXF1, TBC1D1, USP24, PPHLN1, TNS2, CCR1, ARHGEF17, SORBS1, ADD1, ITPR3, PRPSAP2, CCNT2, PDCD4, PRKAR1A, STRN3, NIBAN2, DAPK2, LYN, PHC3, CCDC102A, SASH1, EIF3G, SGPP1, FBXW9, KMT2A, PTMA, PEX1, REEP4, SPECC1L, CBX3, WNK1, CLIP1, STX7, EIF2B5, ELF4, HBD, CIC, CRYBG3, ZNF316, ATF7IP, ZNF609, MTDH, TRIM28, ATP8A1, UTP14A, CAMSAP3, COL6A3, CBY1, TGFB1I1, SIPA1, KRI1, RAB3IL1, PRKCD, GMIP, TRIP12, S100A11, ZC3H13, TCF12, RNF31, MAP7D1, FXYD1, PDS5B, MCMBP, AHNAK, ZNF326, FBN1, ABI1, ADRA2A, ATRX, NRBP1, PRKAR2A, SLC23A2, ZNRF2, HEXIM2, LMNB1, PTPN12, CFAP410, DTNA, CTNNA1, SNX24, EHBP1L1, PTPN14, TOM1, RBM15B, PSEN2, CTNNB1, DPYSL3, MAP2K2, BASP1, EPS8L2, CROCC, ATP11B, UBE4B, ARHGAP6, ITSN1, ZNF768, BCL10, TRA2A, PHF10, ARHGAP45, FLNC, CAAP1, NHSL3, IRAG2, LMCD1, ARHGEF6, PI4K2A, C5AR1, NBAS, TRIM24, SHROOM2, PPAN, HECW2, HIGD1A, MSL3, RGS14, NADK, HCFC1, FNBP4, UTP20, SNU13, ERBB2, EVPL, CTNNBL1, APC, RSF1, CCNYL1, RUNX1T1, NFRKB, CAMKK2, WAC, LATS1, DHCR7, DBNL, EPB41L2, NFKB1, TBC1D2, PHF3, HIC1, DAB2, TRIM25, TBX3, WASHC2C, POMT2, RPS6KA3, SRSF10, HDGF, SLC2A13, WIPI2, ATP1A1, LIMCH1, ABLIM3, SEC61B, ZYX, CLN6, SLC44A2, TMEM45A, HECTD4, VIRMA, ITGB4, EGFR, PLCB2, MACROH2A1, NRDC, CCNK, SH2D4A, DSTN, EPB41, PHRF1, MYH14, CHAMP1, ERICH1, HDAC1, MARCKSL1, EIF4G2, C1orf116, COL16A1, PGRMC2, CLASRP, EML1, PHLDB1, SHC3, EP300, TACC2, SCAF8, NPR2, DDX21, PNISR, PRKCA, TMEM100, UBR1, PCM1, FOXK2, ARHGEF12, BCL7C, PRKD1, MFF, KCNAB2, PPP1R9B, UBR5, RGS19, EHD2, MAP3K6, ALDOA, STAT3, NDRG1, SCYL2, EPS15L1, ESF1, FASN, AGFG1, METTL3, POC5, STK4, ZDHHC5, SYNM, ZCCHC8, RPL22L1, MAN1C1, PLN, H1-4, MEPCE, TMPO, NEK1, RABGAP1L, FTH1, RNF123, TMEM63B, MICAL3, AKAP13, SHROOM4, RAB3GAP1, NUCKS1, OTUD4, RAD23A, RALGAPA1, STON2, SLC16A2, RAB11FIP5, TRAFD1, SELPLG, DYNC1LI2, PRAM1, PPFIBP2, CGNL1, UCKL1, EEF1D, SON, AHNAK2, ANKIB1, ETV6, GNG2, PRKRA, RBM7, LRRFIP2, HARS2, TNFRSF14, WDR20, TMBIM1, ABCC4, KRIT1, CHLSN, RRBP1, ADAR, EPB41L1, RBM14, MYCBP2, PHLDB2, PROX1, TPD52L1, SNTB2, LMNB2, EXOSC9, SLC14A1, ERCC5, MTFR1L, TNRC6B, XRN2, HSPB1, S100A13, COBLL1, EMD, SUDS3, SH3KBP1, PRKAB2, AP3B1, CDK16, KRR1, GSE1, LUC7L, SOS1, GP1BB, OPTN, WDR77, NCK2, RAB8A, HNRNPK, C1orf198, LCP1, NUCB1, DYNC1LI1, SP110, GTPBP1, VAPA, CETN2, ARFGEF2, MTA1, YAP1, ARID1A, PLA2G4A, MORC2, ZRANB2, SCARF2, DENND2A, PATL1, CPNE3, DCP1B, DACT3, GNG5, MYH11, FRYL, VDAC1, MYCT1, PARP4, NCOR2, ITGA4, CRIP2, SPINDOC, MECP2, GLCE, NFIC, FLI1, ARRB1, LEO1, STMN1, MAP2, TRIO, PPL, CDK18, GRAP2, ABCF1, PYGO2, HUWE1, AP2B1, ARHGAP35, JPT1, CYBRD1, AKAP8, PTPRC, ACIN1, INPPL1, ARHGAP29, WTAP, PDLIM1, SCAF11, UBR4, SEPTIN2, RBM39, KANK2, NES, MED24, CLTC, TNC, SH3BP4, KCTD12, FOSL2, SIRT1, CDC42EP1, TNRC6C, SIPA1L1, TRPC6, TALDO1, SNRNP70, XRCC1, EXOC8, PANK2, PRKAR2B, SMIM1, LTB4R, CALD1, NFIX, TPR, STARD13, BZW1, ARL6IP4, MYEF2, ZNF638, PDLIM2, RABEP1, PARN, SMAD2, SLC12A4, SERINC1, ABCC1, FCHO2, H4C1, TFE3, AKAP12, PCNT, FLII, ATP11C, RPRD2, RSRC2, MSN, STT3B, SRSF6, EPS15, PNN, KDM1A, DLG4, LIMA1, ARHGEF7, UCK1, CDK13, CDH6, PRKCH, TBC1D2B, APOE, LMOD1, HSP90AA1, UBE2J1, EPS8, EPRS1, TBC1D5, DOCK2, SIGLEC7, ZNF185, DPYSL2, ITPR1, TMEM109, PLPBP, VASP, GPSM3, SAXO6, ARHGEF2, RERE, CD274, SYNPO2, TACC1, CTTN, EEPD1, SNX17, SKIC2, ATXN1, ZEB2, IQGAP1, RALY, BLTP1, ANO6, ADAM17, SPTAN1, TNS3, OSBPL3, AP3D1, LATS2, HRH1, CHD3, NEDD4L, CLTA, SP100, PDGFRA, SETMAR, ITPRID2, TCOF1, NCOA5, KIF1B, TOE1, CDH11, ZKSCAN1, SORBS2, DHX8, GABBR2, SETX, ZC3H18, VDAC2, AKAP1, PKN2, PALM2AKAP2, FGA, SPEN, NCOA2, NFIL3, ZBTB7A, BRAF, EIF4G1, MAGI3, SNIP1, RETREG2, RBL2, NOP56, ZC3HC1, MATR3, TES, CTNND1, NKX2-1, SF3B2, FHOD1, DHX16, SNTB1, ABLIM1, RBM10, SLCO2B1, PPME1, HMGA1, PRRC2C, WDR26, RHBDF1, TP53I11, HNRNPC, ATG2B, JPH2, RAPGEF2, CAMK2D, LSM14A, FBLN1, DOK3, PPFIBP1, NCOR1, IFT43, TERF2IP, TUBB4B, AFDN, PPIG, BUB3, PCDHGC3, FUNDC2, NOP58, EBAG9, RUBCN, CDC23, FLCN, PDHA1, CDK10, SEPTIN9, MED1, WFS1, TYROBP, UBAP2L, MISP, INPP5D, GLYR1, KANSL1, TOMM70, MAP3K7, BORCS6, TFAP4, STK10, BCL9, TNRC18, TOPORS, KANK1, SPARCL1, IRS2, SAMHD1, ADD3, PHF12, TMEM119, CLIP2, NDRG2, HLA-B, MCC, SCEL, SCAMP3, UTRN, CNOT12, RPTOR, GBF1, CCNL2, TJAP1, MAP1B, TPI1, PI4KB, ZNF608, MYLK, APOB, EPB41L3, ARHGAP21, SSBP4, AQP1, WDR44, RIN1, GTF3C1, HNRNPA1, ANTXR1, PHF11, DOCK7, HDGFL2, FOXK1, BRD7, TOR1AIP1, MAP1A, MEIS1, YWHAQ, TBXA2R, RAB12, SRF, NEXN, MYO18A, ARHGAP25, SORBS3, MCM2, RAF1, CCDC86, TLE3, SRPK2, HERC1, DDA1, NFIB, RFX5, TMEM245, PDE8A, SRSF11, AFF4, TRRAP, SSH3, ZC3H11A, PHEX, RREB1, PAK1, MIEF1, RPL23A, SNAPIN, USP42, MARK2, DENND4A, ARHGAP23, CCAR1, PPP1R18, CEP128, BCKDHA, USP8, DHX30, CLIC6, TTC33, H1-2, PLEKHA6, LRMDA, ZC3H4, RAI14, MIB2, NUP155, ADGRE5, PCYT1A, FAM76B, CUL9, AKT1S1, RPS3A, TAGLN2, R3HDM2, LARP4B, RAD23B, PGM5, SLC4A1, SMARCC2, SEC22B, THOC2, SCFD1, CDK14, NKAP, AKAP11, HEATR5B, DPM1, LZTS2, MARCKS, IL16, CCAR2, KIAA1671, KHSRP, ZBTB44, NF2, SRRM2, RFTN1, TMC8, SGIP1, MAP4K2, DCAF5, LIMD1, HSPD1, TP53BP1, PDS5A, RAB7A, HLA-A, RER1, SYTL4, DNAJC6, BNIP2, TGOLN2, SRRT, RBMX, VCPIP1, GJA5, SVIL, RPL14, ATN1, QSOX2, HBA1, PUM2, PML, LSP1, DMD, PTBP1, ENO1, RAPH1, TXLNA, DENND1A, FARP1, PPP1R12A, SRSF2, SH3BP5L, BIN2, CDKN1B, ZNF655, CNOT2, EVA1A, INTS1, NFIA, SLU7, BCL2L13, KLC4, CDK12, CCDC9, LILRB3, ZNF318, TNS1, TRIP10, TMEM201, PCDH1, SH3GL1, PTPRCAP, WAPL, DMTN, PALM3, BABAM1, BBX, SLC38A1, CANX, CMKLR1, C11orf96, SPTBN1, NUP98, PSMD1, PNKP, BPTF, VCL, SYNE1, TJP3, CCM2, STIM1, CDK17, FMNL2, USP15, HNRNPD, N4BP1, DHX57, STUB1, AAAS, MTCL2, TBX2, DTX3L, NFXL1, PRAG1, GRAMD1A, CDK7, TRIM3, VCAN, NELFE, CDC42EP3, IQGAP2, MAP1S, SH3PXD2A, KPNA3, SPN, SNRNP200, PTDSS1, DENND5A, RGCC, MRC2, RAPGEF6, H1-3, SETD1A, IQSEC1, DMXL1, NUMA1, RANBP2, CLCN7, CCDC167, PHIP, CAMSAP2, EML3, MSL1, DST, DBN1, STRIP1, STX12, MVP, REPS1, HID1, NCOA7, IKZF1, AHCTF1, SRSF1, CYB5R3, SRSF3, RBMXL1, CARHSP1, ASPSCR1, BNIP3L, LASP1, RAB44, ADAM9, LMNA, KLC1, CSRP1, SLC26A6, ZFHX3, PALLD, ARHGAP1, SAMD1, OCLN, FLNA, DAXX, ZMYND8, ZBED6, STK11, PLS3, DMAP1, GPATCH8, KIF13A, CEP250, C2CD5, PTMS, TMCC1, GAB2, VPS26B, METTL16, UFD1, DDB2, NUP50, IRF2BP2, BIN1, RBM8A, MYH9, CWC22, DOCK10, RASAL3, ZFR, SCRIB, PEAK1, ACLY, PWWP2A, KDM2B, THRAP3, NEK9, FLNB, FN1, SCAF1, PIK3C2A, ZFYVE16, JUP, NHSL2, SORT1, ATM, DLG1, PRPF3, RGS3, KTN1, EIF3A, MTMR3, MLF2, HIRIP3, TLN1, DCP1A, DES, DDX24, ELF1, MYOF, PSIP1, SLC25A11, TAF12, HACD3, ARHGAP30, POLR2A, RBM25, LMO7, YEATS2, PRP4K, BACH1, NUP153, MSH6, FBXO4, GOLGB1, FGD6, ICE1, CASC3, GAPDH, NUP214, FUBP1, ZNF516, SPAG9, CC2D1A, YIPF6, PI4KA, H1-5, TLE4, SMARCA2, SIRT6, TMEM230, MFAP1, TP53RK, PABIR1, PURB, MPHOSPH8, LARP1, RSL1D1, SAMD4A, ROCK1, CD44, MIDEAS, SRRM1, BAG3, PA2G4, RHBDF2, LAT, SH3D19, PGM2L1, BAD, MRTFA, AKAP9, COG5, ANK2, TMX1, DEK, RAPGEF1, RASIP1, PRKAB1, USP10, AAK1, WRNIP1, U2AF2, GLI3, PDE1C, RIC1, PAK2, FKBP15, TNIK, KAT7, CAVIN2, CSNK1E

Column: Table7.docx-0-Gene_Name
Genes (22): HSP90AA1, DMTN, CLIC5, DES, CHI3L1, ENO1, EIF2A, LAMB3, CLIC1, VCAN, ITGB4, PLEC, PRKAR1A, TAGLN2, AHNAK, SORBS3, PDLIM2, CFL1, ALPL, SCN7A, MME, TAGLN

Column: Table7.docx-1-Gene_Name
Genes (8): CTNNB1, HDAC1, SOD3, EGFR, CAV2, LIMCH1, MAP4, ADD1

Column: Table1.xlsx-Table1-gene_id
Genes (739): ZNF891, RASSF5, PFN1, HSPB3, AHNAK, COMP, AKAP12, CERCAM, USP34, MUC15, KDELR3, GPM6A, KRT8, CKMT1A, WDFY4, ZGLP1, ALPK2, GALNT13, GJB7, EFNB3, SEMA3D, TRMT1, SLC1A1, WWC2, SPDEF, FCN1, PDZD8, ATG9A, MGAM, RCN3, CLIC5, GRB14, DUSP15, PLAAT2, COL1A1, NICOL1, DRC5, S1PR5, MND1, UCN2, FKBP10, CPA3, PDE4B, HIPK2, RTN1, HYOU1, CLDN18, LRP1, SACK1D, CD1E, CD302, KIF13B, NDUFA13, PCDHAC2, QPRT, NFATC3, SULT1E1, CDKN2A, CCL23, ACAN, DPEP1, RELN, MGAT2, BEND6, MS4A4E, CDC20, ST6GALNAC5, ORM2, CCDC106, S100A2, KLF13, FAT3, EMILIN2, DSP, STC1, SP7, SCTR, MICALL2, MNMIP1, CAPN11, B4GALT5, MTTP, FAM237B, NDST1, HSPA8, CDC6, S100A11, VMP1, ASB2, DPYS, FBXL22, LIN7B, KIAA1549, GLDN, ASH1L, PCDHGB4, RRAD, PERM1, PTGER4, GDF15, FZD8, CYP4F3, SGCA, SPTBN1, ANGPTL7, OTOA, DUSP4, ZNRF3, FAM3B, CLDN2, ACKR3, ADCY7, SPATA9, USP37, DPM3, BGN, MYBPHL, MS4A2, SMCO2, EDDM13, SLCO2B1, MST1, HCST, EMILIN1, PLAC8, CDH13, GINS1, FRAS1, HAAO, INSYN2A, CD200R1, SCN1B, TPSD1, NUF2, RHOD, PNMA6A, SPSB2, CCK, CLIP3, TGFBR3L, SLC22A31, SORL1, SCGB1A1, SAP30, CCZ1, ITLN1, RRM2, SCN7A, FCGBP, TMEM71, HKDC1, CEMIP, TAGLN, NME4, CDCA7, FAM167A, C4BPB, CCL17, SPAG4, MXD1, TPGS1, SOD3, FIBIN, SLIT2, CLCN4, FKBP2, CCBE1, EMILIN3, HCAR2, DHRS13, PRKG2, GTSF1, CTHRC1, FGFBP2, KRT16, CDCA3, P4HA3, PIK3CG, C20orf204, CD36, PPP1R14A, SPMIP1, CCDC85C, GPC2, XAGE2, PGAP4, ANKRD34A, XK, SH2D1B, PCDHGB7, CCDC154, ALDH1A2, RHOU, NLRP12, SLC4A11, SYT4, DLX5, PSTPIP2, AURKC, REPS2, KIF25, RECQL4, ISG15, NOMO2, IRF2BPL, BIRC5, SMG8, PACRG, CNN1, SH3GL3, TMEM86B, SELENOP, LIME1, NRIP1, CDK1, CHODL, MAT2A, CDKL4, CREB5, AFF3, PCDHGC3, PFKFB3, UBE2C, ENO3, IL13RA2, TK1, KCNA3, GSDMC, HOXB7, MS4A15, SLC2A12, FHIP1A, FTL, WNT9A, LYZ, CCNB2, NPIPA5, SIK1, FAM89B, CKS2, PTTG1, GREB1L, SHISA6, LINGO1, CRYBB1, SPAG5, HOMER1, SLC71A1, SH3BP1, FHL3, CXCR2, LIPN, CYP2C9, C6, CYP19A1, MFAP3, PRSS12, KLK11, SUGCT, ZDBF2, FCRL3, MYBL2, IL7R, BACC1, ARHGEF39, LPCAT3, CYBA, DCHS2, HAPLN2, AP3B2, TGFBR3, CDON, SYNE3, CCNE1, OPRD1, SERINC2, ITGA4, INHBA, YJEFN3, PGM1, TNNT1, HSPB1, SLC39A6, MYCBP2, CCS, RPL28, ZNF770, TBX1, CLSTN2, SERPINE1, NDUFA3, TXNDC5, CILP2, MEFV, ITPRIPL2, PAIP2B, CHRDL1, CPA4, CDT1, CAV1, FZD1, CD93, CYP2A6, ISLR, MPEG1, CNTN1, RHBDL1, PCDHGA12, CRLF1, P2RY1, ARSL, PDIA6, MMGT1, NPR3, SH3BGRL3, BMPR1B, ACVR1C, CCDC159, FOLR3, UPK1B, NKX3-1, MYRF, ELANE, CENPW, CCDC144A, SLCO4A1, TNNI3, LEPR, ADCY3, CCNA1, WFDC2, ADRA1A, KLK10, SLC22A4, ADAMTS6, FFAR2, GADD45G, RIPOR3, RAMP1, RNF169, RADX, NME1, M6PR, NDC80, PCLAF, MUC5AC, MEIS3, SLITRK6, PCSK6, MACF1, LCNL1, SAT2, ADCK5, IRX6, SKA1, FGF10, PCDHA12, REN, IGF1, CD300LB, CSF2RB, ICOS, FCGR3B, NNMT, CX3CR1, CBLC, TINCR, CDC50B, CRTAC1, VNN2, SSC5D, MEOX2, IL18R1, PTPRJ, IL6, KIF20A, KLHL15, FABP3, LGALS9, IL1B, SLITRK2, TNXB, SLC30A1, TACR3, GPA33, GAMT, INSL3, CAMK4, PENK, GSTM4, CYP51A1, SPRR1B, PCDHGB2, BAIAP2L2, ZWINT, ATP11B, PTPRF, CENPU, HSPB7, REL, PTGES3L, BTNL8, PHOSPHO1, PCDH11X, RFPL2, LILRA1, LRRC17, SMCR8, HDAC10, KIF21A, KRT18, PIDD1, NAA10, MXD3, COL10A1, GAS1, KRT14, IGSF3, KIT, TBC1D3L, ARHGEF26, TIMD4, CYP27B1, SUSD5, CSTB, AURKB, JSRP1, SLC9A5, SYTL5, DDX39A, ADAMTS14, RAB11FIP1, PLAC8L1, LAG3, EVC, ACOT1, EGFR, NUPR1, SPRR2D, RELL1, GMDS, FFAR3, ANKRD24, HAGHL, ARHGAP11A, MYH14, MATN3, KRT15, EPAS1, ACTG2, CNTN6, KLRB1, EVPLL, GALNT9, LMTK2, BHLHE22, ADGRE2, NUSAP1, IGSF10, STAG1, KIF2A, APOBEC3A, WDR62, COL16A1, PLCL1, CXCR1, PCDHGA5, SEMA5A, AZU1, BRIP1, H4C11, TTR, CSNK2B, CYBB, TGOLN2, POMC, COL1A2, LPAR3, NT5C, CST2, MAP1LC3A, PYCARD, C1orf53, HESX1, INHA, ECM1, PPP1R1C, STRIP2, LRRC39, BCAN, MAS1L, RERGL, ITGA7, COL5A2, SNORC, KRT13, PTGDS, ATP2B1, FCER1A, TMPPE, ICAM3, ANTKMT, CHKB, GALNT4, SLC24A4, PCDHGA2, RGPD2, CXADR, ABHD2, HLA-DOA, TMX4, TLR8, PTGER3, MYOZ2, KLRG2, H4C5, PGC, DES, PCYOX1, TLR7, GPX2, HCAR3, MUC20, TREML2, ZC3H12B, GPX4, UTP20, STK32A, SUSD6, ARHGAP5, ATL1, AP2S1, C6orf141, P3H3, HGD, SPC24, PLA2G5, TPPP, FGL2, GJA1, TFRC, TXN, EPS8L1, ENPP4, COL7A1, IL20RB, PLPP3, NQO1, ATP6V1F, ADGRG3, MALL, PADI4, PLA1A, AQP4, MMP17, ZNG1F, CNOT1, GPX1, IGF2R, DGKA, PCDHGA9, LIFR, DDX21, CIROZ, RAPH1, ZNF366, PLBD1, CDC42BPB, GOLT1A, PLXNC1, CYP26B1, PTPRC, SLC25A10, ABCA8, ATP8B3, KL, PCSK2, ST8SIA6, CORO6, HLA-DOB, ALOX15B, SUN2, RNF208, BBLN, OSR2, XAGE1B, NECTIN3, ANKRD18A, ETV3, SLC4A8, BAX, PHLDA2, SLC18A2, UBE4A, POM121, MGAT3, SPOCK2, ZFP57, SSTR1, B3GNT5, ACKR2, OTULINL, RGS4, SHPRH, TPM2, ARTN, IL6R, SPDYA, PDZD2, PAQR6, ZNF704, SCT, NOTCH2, C1QTNF6, TMIGD3, UCN, TBC1D14, IL18RAP, DHDH, CRYBG3, MYO5B, C4A, HMGN5, CR1, ETV4, SLC4A10, SERF2, AMOTL1, HBEGF, IL1RAP, CEP55, NYAP2, RPP21, HAS1, HJURP, CA3, PCDHGA3, ZBTB20, FPR1, CACNB1, DNAJC14, TFF1, CPNE7, EP300, RP1, CLDN8, ZNF233, CCDC28B, ADRB2, NOXA1, HSD17B14, PAFAH1B3, ANOS1, COL5A1, PGAP1, CDKN2C, FAM153A, PCOLCE, PSAT1, NRK, DDX43, GLB1L3, MRPL41, FUT3, SSR4, DNER, C17orf107, EMP2, B3GALNT1, F2RL2, ARAP2, UCHL1, SULT1C2, ERC2, PRRT1B, CHCHD10, LCN2, HEATR1, KLHL11, SCX, OPN3, FLG, SLC8A1, ANO1, CD300E, SEMA3E, GSTA3, COL3A1, TIMP4, CDC25C, ZNF90, ARFGEF3, ZNF428, TNR, PDLIM7, GPR27, CERS6, HABP2, PCP4, RAB13, SLC6A20, FCAR, TROAP, GCAT, MYLK3, DNAH7, HOMER3, CGNL1, CLEC11A, PODNL1, CAMK2B, SLC4A3, HSF4, RAD51AP1, SELL, NPIPB15, MSC, IRAG1, PBK, WASHC1, SERPINC1, TAC1, CCR2, TMEM59L, SERTAD4, FRMD5, PTH1R, ACTC1, MME, LGALS1, LHB, CPT1C, ARHGAP40, ZFYVE9, PPP1R16B, SELENOM, DNAH6, PPP1R14B, CERS2

Column: Table1.xlsx-Table1-gene_name
Genes (756): NOMO2, FAT3, ANOS1, CNN1, PRRT1B, KRT8, GINS1, DDX43, DSP, ELANE, VMP1, M6PR, COL5A1, ARSL, SSTR1, IL1RAP, SSC5D, FHIP1A, EMILIN1, TMEM71, AHNAK, RAPH1, SH3BP1, TROAP, PCYOX1, SLITRK2, TFF1, ENPP4, KCNA3, MUC20, FIBIN, RELN, ATP2B1, UTP20, STK32A, SERTAD4, CYP26B1, ARHGEF26, PAFAH1B3, DPEP1, ISG15, IRF2BPL, FKBP10, PTH1R, SPDEF, NAA10, LAG3, BTNL8, MT-ND6, MS4A2, FAM237B, PGC, CCDC144A, MYBL2, PIDD1, ACTG2, GDF15, STAG1, SELENOP, KLHL11, CERCAM, FABP3, HDAC10, SPTBN1, CYP2C9, RELL1, TNR, MT-CO1, SERPINE1, HSD17B14, PCDHGB2, TAC1, ECM1, FGFBP2, SNORC, MS4A15, MT-ND4, KRT13, LPCAT3, WDFY4, FHL3, NPIPB15, MT-CO3, MNMIP1, MUC15, MS4A4E, PLCL1, SPAG4, SPC24, PLAAT2, DNAH7, ETV3, TK1, MYRF, KLK10, P2RY1, CDK1, HAPLN2, GPA33, DPYS, TMX4, IL6R, ZWINT, SEMA3E, SLC4A10, SLC4A3, MT-ATP6, NME1, LIME1, NDUFA3, IL13RA2, PFN1, SHISA6, SELL, GLDN, ANKRD34A, UPK1B, PCDHGC3, LCN2, HLA-DOB, GPX4, HSPB3, TTR, PSAT1, ANKRD24, SLC30A1, COL1A2, AURKB, NME4, CDKL4, NKX3-1, TPM2, COL16A1, LIN7B, PTPRJ, EMP2, SH2D1B, CHODL, FRMD5, CAPN11, AP2S1, MGAM, LRRC39, CLDN18, S1PR5, CHRDL1, ATP8B3, KLF13, PDZD8, LMTK2, GLB1L3, QPRT, ANTKMT, GPM6A, NUPR1, WNT9A, CDKN2C, HSF4, UCN, CHCHD10, MMGT1, BACC1, CRYBG3, ZNF90, MSC, EGFR, BMPR1B, CST2, SCX, WDR62, FUT3, CHKB, H4C5, COL5A2, STRIP2, FAM153A, MAP1LC3A, PADI4, WASHC1, CYP4F3, PTPRF, RCN3, MT-ND5, SLC39A6, HSPB1, RIPOR3, TREML2, PPP1R14A, CDC20, CENPU, IL18R1, FGL2, PTGDS, EVC, PCDHAC2, CCS, PAXX, GADD45G, FPR1, ADGRE2, GTSF1, C6orf141, HOMER3, CKS2, SMG8, TNNI3, KLRB1, CREB5, RAB13, RHOU, NPR3, TAGLN, KRT15, SLC4A11, B4GALT5, CYBB, MALL, MT-CO2, CPA4, ITPRIPL2, GPX2, TMEM59L, SULT1C2, SKA1, SPMIP1, MPEG1, TBC1D3L, OPN3, SUN2, CCZ1, CXADR, NPIPA5, IL7R, TGFBR3L, SUGCT, MEIS3, ATP6V1F, FOLR3, NFATC3, CENPW, MND1, MRPL41, LIPN, CGNL1, PAQR6, FFAR3, TLR7, XAGE1B, NECTIN3, IGSF3, DPM3, AQP4, DDX21, CYP27B1, CDT1, RPL28, MT-ND1, ASB2, LPAR3, DDX39A, PBK, SLC71A1, KRT16, PCDHGA9, USP37, CCDC159, CPT1C, WWC2, MAT2A, SLC4A8, B3GALNT1, MATN3, SLC6A20, KRT18, GSTA3, MYOZ2, HSPA8, IL6, NDUFA13, HAAO, BGN, CRTAC1, CPNE7, UCHL1, PNMA6A, LGALS1, HSPB7, MME, CCDC154, DGKA, MT-ND3, EMILIN2, PGAP1, PLPP3, MGAT2, YJEFN3, C17orf107, PPP1R16B, CX3CR1, SLC24A4, PENK, MST1, ZNF428, PTGES3L, GPR27, HAS1, CORO6, OPRD1, RGPD2, SCTR, ZNF891, CTHRC1, SERPINC1, SSR4, TBX1, CLSTN2, CCDC85C, EP300, NLRP12, CRYBB1, TPGS1, C20orf204, MMP17, ZNG1F, CD302, PLAC8, FAM167A, PCDHGA3, AZU1, PTPRC, HEATR1, RRAD, PFKFB3, OTULINL, FCGBP, BCAN, NUF2, CEP55, CNTN1, ZNF366, MXD1, MACF1, CKMT1A, CLCN4, CSTB, HYOU1, TGOLN2, PGM1, PDIA6, KRT14, ARAP2, RNF169, ZNF233, SPSB2, ANKRD18A, MAS1L, PRRC2B, PCDHGA5, FLG, CA3, INHA, CCK, HJURP, CDCA3, SOD3, INSYN2A, PDZD2, FCGR3B, NQO1, GSDMC, COMP, GALNT4, RHBDL1, SUSD5, ARHGAP40, UBE4A, CR1, HCST, C1QTNF6, CD300E, XK, ANGPTL7, PTTG1, CIROZ, MYO5B, KLK11, CDCA7, CAST, ARHGEF39, MUC5AC, EVPLL, CEMIP, IL18RAP, IGF1, EMILIN3, HESX1, SERF2, FRAS1, MICALL2, MFAP3, SCN7A, EPAS1, ORM2, HLA-DOA, HOXB7, BAX, NT5C, CDKN2A, DNAJC14, IRX6, SPATA9, COL1A1, CLIC5, DES, ARTN, LEPR, TACR3, PRKG2, SLC9A5, ALOX15B, CLDN8, PLA2G5, BRIP1, DLX5, HOMER1, PCOLCE, REN, POMC, PPP1R14B, COL10A1, CNTN6, APOBEC3A, GAMT, C6, PYCARD, BAIAP2L2, S100A11, AP3B2, LRRC17, PACRG, SLIT2, IL1B, H4C11, LRP1, GRB14, CCDC106, LINGO1, FAM3B, MT-ND2, FCRL3, ICAM3, MEFV, UCN2, SLC18A2, BBLN, DUSP15, CD1E, ZNF770, CDC42BPB, FZD1, ZGLP1, PLBD1, RGS4, USP34, ISLR, ERC2, IL20RB, PCDHGB7, SPOCK2, GALNT9, CAMK4, CDC50B, NDC80, POM121, SIK1, PCP4, S100A2, AURKC, CCL17, CD300LB, HAGHL, PTGER3, PRSS12, MGAT3, MYLK3, BHLHE22, ZFP57, MXD3, ANO1, FCER1A, REL, SCGB1A1, ACVR1C, SPAG5, CD93, HBEGF, TBC1D14, AMOTL1, BEND6, HCAR2, ATP11B, CYP19A1, ATL1, ZC3H12B, CXCR1, TPPP, CLIP3, COL7A1, PDE4B, TNXB, TLR8, ADAMTS6, GSTM4, ATG9A, PCSK2, RAB11FIP1, ZDBF2, KL, VNN2, PCLAF, ADAMTS14, CACNB1, C1orf53, CSNK2B, KLRG2, MYCBP2, F2RL2, P3H3, TIMP4, MYH14, MT-ND4L, NOXA1, CLEC11A, RFPL2, CCNE1, PLXNC1, CCNB2, RHOD, NYAP2, RRM2, SLC8A1, RP1, PCDHA12, GAS1, ST8SIA6, TIMD4, ACAN, SH3GL3, TPSD1, TMPPE, PDPK1, FCN1, CERS2, SYTL5, TMEM86B, CRLF1, CPA3, CXCR2, MEOX2, ST6GALNAC5, CYP51A1, DCHS2, SGCA, CDON, IGSF10, ACKR2, TXNDC5, FFAR2, ABCA8, MYBPHL, LCNL1, ICOS, MMP23B, CDH13, GCAT, GALNT13, DUSP4, LIFR, SPRR1B, RASSF5, EFNB3, ACOT1, RNF208, LGALS9, ADGRG3, SEMA5A, CD36, CAMK2B, ENO3, NRK, CBLC, SLCO4A1, TGFBR3, CERS6, NDST1, FCAR, SERINC2, ZNF704, SLC22A31, SLITRK6, KIAA1549, OTOA, SULT1E1, ETV4, TNNT1, SH3BGRL3, AKAP12, DNAH6, INSL3, PERM1, CSF2RB, HABP2, ZNRF3, ABHD2, FKBP2, ADCY3, JSRP1, GPC2, ITGA7, GPX1, SORL1, REPS2, COL3A1, SAP30, NICOL1, SLC22A4, UBE2C, FZD8, C4BPB, PHLDA2, RADX, SLC2A12, PPP1R1C, PGAP4, PIK3CG, SHPRH, SLC25A10, SYT4, ALPK2, C4A, SPRR2D, NRIP1, FGF10, OSR2, KDELR3, GJB7, KIF13B, SAT2, RERGL, RECQL4, TMIGD3, IGF2R, KIF2A, PCSK6, IRAG1, PCDHGB4, CD200R1, PLA1A, FAM89B, RAD51AP1, ARHGAP11A, RAMP1, TRMT1, CCR2, SPDYA, DHDH, CYP2A6, RPP21, INHBA, SMCR8, ACTC1, PLAC8L1, EPS8L1, ARFGEF3, NOTCH2, WFDC2, KIF20A, KIT, CYBA, ALDH1A2, CCBE1, NNMT, CCDC28B, LYZ, PHOSPHO1, ITGA4, XAGE2, RTN1, TFRC, KIF25, ITLN1, GMDS, HKDC1, ZFYVE9, SLCO2B1, SELENOM, CCNA1, DNER, HCAR3, HMGN5, SCT, SP7, PTGER4, TXN, TINCR, SLC1A1, BIRC5, STC1, HGD, CAV1, AFF3, GREB1L, LILRA1, PODNL1, GOLT1A, PDLIM7, PCDHGA2, ADCY7, PSTPIP2, ADRB2, CDC6, ADRA1A, PAIP2B, P4HA3, CILP2, KLHL15, DRC5, CCL23, DHRS13, SUSD6, SEMA3D, MT-ATP8, ASH1L, ACKR3, CDC25C, SYNE3, PCDHGA12, CLDN2, ARHGAP5, FBXL22, MTTP, PCDH11X, ZBTB20, GJA1, FTL, KIF21A, EDDM13, HIPK2, B3GNT5, NUSAP1, SACK1D, LHB, CNOT1, SCN1B, ADCK5, SMCO2
